Paper: PMC13713584
Gene lists read by software from the paper's tables and supplementary files (Rummagene). Names were converted to human gene symbols, whatever the organism studied; row order is not kept.

Column: 41375_2026_3093_MOESM1_ESM.pdf-5-Gene
Genes (20): AICDA, BANK1, BCL6, BLK, CD19, CD22, CD74, CD79A, CIITA, EBF1, ETS1, HLA-DMB, HLA-DPB1, HLA-DQA1, HLA-DRA, IKZF3, IRF8, PAX5, POU2AF1, SPIB

Column: 41375_2026_3093_MOESM1_ESM.pdf-6-Gene
Genes (10): BCL11A, CD34, ELK3, ERG, ETV6, FLT3, IGLL1, NR3C1, RAG1, RAG2
